Paper: PMC8257002
Gene lists read by software from the paper's tables and supplementary files (Rummagene). Names were converted to human gene symbols, whatever the organism studied; row order is not kept.

Column: fvets-08-633898.nxml--Gene
Caption: 5-monooxygenase activation protein zeta, YWHAZ (27); peptidylprolyl isomerase A, PPIA (28), as shown in **Table 1**  Primer sequences used for qPCRYWHAZPPIAPLIN1PLIN2PLIN3PLIN4PLIN5LPLCGI-58ATGL
Genes (9): LPL, PLIN1, PLIN2, PLIN3, PLIN4, PLIN5, PNPLA2, PPIA, YWHAZ
